Paper: PMC2712080
Source: Rummagene, which extracts columns of genes from supplementary tables. Genes are given as human symbols even where the study used another organism, and not in the table's order.

Column: pone.0006395.s004.xls-Sheet1-Unnamed_1
Caption: TB bottom ratio, p value ≤0.05: 79 genes in the CV TB bottom fraction (**Table S3**)  Genes associated with the bottom fraction of circumvallate taste buds.(0.03 MB XLS)  Click here for additional data file
Genes (74): SPARC, COL1A2, APOD, EFEMP1, CCDC80, UBE2C, SLC27A3, PCLAF, HOXA3, EPHB4, CCNB2, RGS5, COL1A1, CYP4B1, CAMKK1, DCN, SOX15, RGS10, UHRF1, DICER1, TROAP, CHAF1A, GJB5, TNC, GABRE, LSP1, GNG11, PDGFRA, FGFR2, MCM5, LTBP4, LUM, FBLN1, SPINK2, BNC2, COL6A3, IL1R2, KIFC1, SERPINE2, PTTG1, WDHD1, H1-3, RNASE1, NRN1, CYYR1, TNS1, COL15A1, INHBA, POLE2, KRT14, FGFR3, ENOSF1, CAV1, AURKB, RBM6, COL18A1, EMCN, MEGF6, MYB, TOP2A, POSTN, CDCA7, DPT, TYMS, SH3RF2, PMP22, TP63, COL27A1, SHCBP1, SPAG5, RRM2, ANKS1B, EBF1, ASAP1

Column: pone.0006395.s005.xls-Sheet1-Unnamed_1
Caption: CV TB bottom fraction (Table S3) and 80 genes in CV TB top fraction (**Table S4**)  Genes associated with the top fraction of circumvallate taste buds.(0.03 MB XLS)  Click here for additional data file
Genes (68): TMEM45B, NAAA, PDE4D, LRRN3, NLGN4Y, NELL1, KCNA2, IL17RB, CHRNA10, PRSS12, STC2, CEL, DPEP2, TVP23A, ZNF385B, FGF12, RIT2, ST8SIA1, CLMN, ARL6, CLCA1, TAT, SLC30A10, PIGN, TLR10, PHF14, CLGN, ADGRL3, ANXA9, NFIA, TLL2, SLC16A10, COL8A1, HSD17B6, TAS2R8, COL4A4, F2R, PCDHB3, THBS4, GOSR2, PTPRC, CPNE4, PCSK2, CD55, BHLHE22, QPCT, MMP7, PLCG2, SOWAHA, ADRA1A, BTNL8, ATP2C1, XK, ST6GALNAC5, KLHL8, CYRIA, PCDHB10, TAS2R20, SCRN1, OLAH, ALLC, TMEM245, KCNIP4, RUNX2, FAXC, ARHGAP18, SSTR1, TAS2R16

Column: pone.0006395.s003.xls-Sheet1-Unnamed_2
Caption: database that contained 2,382 TB-associated genes. The complete TB-associated gene database is shown in **Table S2**  Macaque taste bud gene expression database of 2,382 genes.(0.74 MB XLS)  Click here for additional data file
Genes (2085): DYNC1LI1, ADRA1A, TMEM71, CEMIP2, PADI2, CSRP1, BCCIP, ARSJ, DACH1, PTGS1, EPB41L1, STRAP, KCNH7, H3-3B, SPDL1, GRK3, MAP7D2, MPP1, L1CAM, STC1, MMD, ZNF667, MLPH, MRAS, FAHD2A, CDC42EP4, GALNT2, SRI, SLIT1, LPGAT1, ZNF227, SNX7, ZBTB48, PRXL2A, WNK3, PHKA2, RBP1, RXYLT1, OLAH, MDH1, DIO1, IL1B, MMAB, ZSCAN2, PHLPP2, KLHDC1, ZNF711, CPSF6, KCNE3, ALKBH2, ZNF207, CELF2, RPL5, CMTM3, ZNF618, GSTA3, NEDD9, CYRIA, TMEM171, FGF3, OPA1, TIAM2, PDE1C, AP2B1, ZSCAN26, CCAR2, BRSK1, SBNO1, DMRT2, RAB3IP, TRMT9B, GSTO1, SYNPO2, ZACN, HMCN1, CYP26A1, ARHGEF2, CLGN, EPAS1, SLC25A38, PHF11, ABHD14A, PIGK, C1orf115, ARHGEF28, STOX2, PC, VEZF1, RNASET2, SLC7A6, KLHDC8B, MAGED4, TTC17, NNAT, SLC39A14, COL7A1, C5AR1, CCNB2, TSPAN12, RPAIN, CHST7, POU2AF1, CREB3, PCM1, TMEM51, SMARCD3, CREB3L1, PCDHB5, CDCA7L, BTNL8, MSANTD2, NEK3, ALG13, AADAT, COG2, MTERF2, RFLNB, C11orf52, ACSS3, FUBP3, AGPAT5, RAB17, CD276, COL4A3, IFITM1, CAPN9, OPRD1, LGALS3BP, TXNIP, TCEAL9, PTCH1, GMPR, CHST2, RASSF9, HSP90AB1, AKAP1, TESC, PRSS12, FRAS1, SDK2, OLFM2, DUSP12, DCLK2, NOL4, NUAK1, RASL11B, LPL, NR2F1, ZMAT1, TMEM182, KDSR, SGCD, EPC1, FLVCR1, SOX1, NPY1R, TIA1, ARMCX1, MSANTD4, NDUFAF4, AGO3, NDUFA6, ELP2, IQCB1, EPS8, SDHC, USP51, ZNF275, PLAG1, CXCL6, SLIT3, SLC7A1, PAK3, CYP4V2, EBF1, LRRC7, SETD5, SLC6A6, CYB561D1, HIP1, CNOT6L, TXLNG, CLMP, DIPK1A, CASP8, RUFY3, CD1D, ATP6V1C1, DPYSL3, SYT4, CORO6, LILRB2, SLC45A3, PHF20L1, KCNH8, COL8A1, KCNQ3, MTPAP, BHLHE22, JCHAIN, TLR1, KLHL24, PATZ1, RARRES2, CFD, HEPH, APEX1, FARP1, SLC18B1, MGAT5, NLK, DCHS1, TMEM25, PLCB4, ZYG11B, MOAP1, TMEM131L, ARHGAP12, NBPF14, CSGALNACT1, ZNF280D, FAM133B, SLC25A51, UCHL1, MATK, BCL2L14, AGER, FKBP14, TARBP1, TTC8, PDE3B, CCDC82, CSRNP3, ZNF326, ELMO1, ANKRD13B, TIMP1, HTRA1, KHDRBS3, VSTM2L, IGSF9, ZNF483, RPRD1A, PPP1R3E, CYB5R1, PALM, KCNJ10, TSPAN1, HLTF, S100A2, TNFRSF19, CYP2U1, SPSB4, ELP1, TRPM7, LMBRD2, POSTN, CHD2, DTX3, FADS3, DGKB, KBTBD7, PRKCA, CUL2, KLHL32, SLC6A17, GRM8, PDE5A, ROR1, NR2F2, ABI3BP, POLE2, OTUD7A, ADH5, THAP10, PCDHA10, NLN, DGKH, ENO2, DIDO1, TSPAN18, CACNA1A, PKD2, CHCHD7, TMEM143, ICE2, EXTL2, ITIH5, LSG1, LAYN, LDAH, AP1S2, SCML1, CLDN5, EPPK1, DNASE2, RIPPLY3, HNRNPD, GRB14, SPAG5, CEP290, TMEM38B, ZNF689, HS3ST5, SERF2, CNTN3, ADAMTS3, SPTBN1, NHS, MACROD2, NFIX, SCTR, KITLG, SETDB1, CDH11, CDK6, OCIAD2, CCDC191, PCDHB3, ENPP4, EXT1, IFT27, LPCAT2, PAN2, LIMCH1, CHN2, BPIFB1, KRT18, ADGRA3, TAMALIN, TTC39C, PRSS23, RGS16, EPHA7, LRP12, CRLS1, CEP170, TOX3, KIAA0040, MSI2, XDH, TBX2, ORAI3, SSRP1, IFITM2, LEF1, LHFPL6, RNF180, UNC93B1, TENT5C, CAVIN2, DNAJC6, AMY2B, PRAF2, LIMD2, ACBD6, HP, SLC39A6, ZNF124, THSD1, R3HCC1, SDR39U1, CAT, ZNF607, ZNF300, ZFYVE27, S100A6, ENY2, C16orf54, RAD51C, ZEB2, NDRG3, OGT, NKAIN3, BID, DPYSL2, RBMXL1, MLLT6, IGF2, CHRDL1, RHPN2, CTBP1, GCLM, LDHB, ORC2, SOCS1, TBX3, JAKMIP1, GRM2, ESPN, NDUFV2, MYO5C, KPNA5, FBXL17, SLC25A27, TUSC3, WDR76, DCTD, DPH5, IL23A, P2RX4, ZNF639, SCN3A, SLC25A37, COPRS, CRELD1, ZNF385B, SLC9A1, ADCY1, SHC2, RNF150, CBS, PNISR, TSGA10IP, TGIF2, CBR4, NME5, PCED1A, MAZ, STAMBPL1, ITGB4, KRT20, LACTB, MCM6, CPT1A, ST6GALNAC5, MPDZ, CNTN4, LRP8, TYW3, MAPK9, CRACR2B, ZNF512, MAPK10, PIP, CFTR, DDC, COL17A1, ZNF211, MAP1B, RSPH9, H4C14, RFC4, GPX7, SMYD2, PLA2G4C, FAT3, AKT3, HOMER2, SLC44A4, TMC4, POGLUT3, VAMP2, CCDC126, CYSTM1, PLAAT5, RIDA, AVIL, COPS3, GALNT10, CACNA2D3, TNFRSF25, CYBRD1, CENPM, FZD1, DLGAP4, TTC27, UQCC1, PALM2AKAP2, CTSF, C6orf52, SPRED1, SVIL, CCDC85A, COL4A4, ABCA2, CAV2, ITGB1, KRT8, WRN, SAT1, PDE11A, ATP1B1, ZNF519, KIF3C, KDM5C, ABCE1, FRMD4A, MTUS1, POFUT2, POFUT3, MTTP, DST, EID1, BMPR2, RGS3, COL18A1, EPB41L3, TVP23A, PLEKHO2, PON3, TAS2R14, NR3C1, SMARCA1, KIF1A, HECTD2, SSX2IP, CASP3, ARNT2, NDEL1, ZNF503, PCOLCE2, HMBOX1, CCDC121, PDE6D, SCN5A, ZMAT4, ZNF195, RAVER1, G0S2, ZNF135, TRAM2, HS6ST3, DNAL1, SUGP2, ZNF675, VCAN, RIT2, HOXB2, DSEL, CCBE1, GFM2, SERPINH1, SANBR, THUMPD2, SGCE, GSTT1, ABCA13, NEURL1, TBC1D8B, MVP, CFAP43, INHBA, PTPRG, UNC13B, TANC2, FGF18, HEY1, PHAX, HSD17B11, HSDL1, ADGRL4, GNB3, DPEP2, CHIC1, HTRA2, DNAAF2, ST8SIA1, ZFHX2, MCTP1, MINPP1, IGSF10, AZGP1, UXS1, GSS, FTL, PCSK2, ARHGAP24, ZSCAN21, RASGRF2, SBK1, SGTB, DPT, RBP4, CBX8, PRRT3, ITFG2, TSHZ2, ERLIN2, AHI1, OCRL, SAP30L, STARD3NL, GPR75, PAXBP1, RPL12, LRRC49, LUC7L, BASP1, ADRB1, KCNH2, CHD6, ICA1L, ABCC5, KCNIP4, ZEB1, GGT7, GDF11, GNA12, ZNF606, NBPF11, KCNQ1, TOP2A, F11R, CA7, SET, ZNF175, CMBL, ABHD17A, WIF1, ANAPC4, SRPX, ZNF652, GPR155, MYBL1, KCNA2, MYEF2, SRRM4, PSD, MARK2, ZBTB16, PRKD3, ACY1, IFT172, DCAF17, KCNN3, ZNRF3, FUT8, BACE1, CACHD1, TSC22D1, SLITRK6, SUPT20H, HNRNPA1, SOAT1, NUDT10, ABI2, PTPRS, FOXA2, HPRT1, TMC6, PKHD1, CLCN3, MYT1, PPARG, RBM5, GATAD1, PPP2R2B, SYNJ2BP, FASTKD3, SLC16A10, SPATA7, AIP, IGFBP5, ARL4A, NPM3, EFHD2, MSRB2, PRMT2, ZNF22, MIB1, AUH, RRM2, SLC27A3, CASK, ACER2, PDIA5, SRSF10, SHROOM3, GPS1, TECTA, PARP6, PTPN18, CYP4X1, CLCA1, LIPA, ZPR1, CD300LG, FUT1, DNPEP, FAM241B, GHRHR, NUDT12, RGS7, PPP1R1B, NDUFAF5, TDP2, NQO1, GHRH, ZNF229, CACNA2D2, ST6GAL1, KSR2, TMCO6, SYT11, AKR1C1, FAM171B, MED27, RIC8B, RSF1, SLC37A4, CXCL12, CASP7, ZNF281, TAS2R19, PKN1, PGM1, HBB, HMMR, ZUP1, CDKN1C, FBXL12, SMC2, MPPE1, MTHFD2L, TAS2R4, DOCK7, C3, TCERG1L, MTARC2, ABCF2, PCDH20, GULP1, TFDP2, ZBTB46, MAP9, ZNF34, JAKMIP2, ACSL4, IP6K2, KLHL5, H3C14, MAGED2, ZNF273, CTR9, NOTCH4, NGFR, ST3GAL5, MAP1S, ELL3, CDK3, RBM6, HGH1, RAI14, ZNF225, TMEM42, AMT, SLC2A13, MCM7, ADORA2B, FGF12, VPREB3, RGL3, ZNF704, C2, DLL1, WDR72, FLRT3, COL4A5, SLC26A1, MAGED1, CDHR2, PDGFC, FPGS, NALCN, SNRNP27, SLITRK3, TCTA, CALHM2, ARHGAP22, PXYLP1, PCNA, PARP8, TUBE1, FGF13, PFKFB3, ABHD3, SYNE3, PACRG, CKS2, CIBAR1, CCDC174, RSPH1, SLC26A6, TRIP11, PRPF38A, TMEM161B, SDK1, SAP30, CBLB, CASQ2, PECR, TWNK, LIN7A, ATAT1, CADM1, CPNE4, TSHZ3, POLR3G, BAMBI, CRACD, NPR2, GUCA1A, ZFP90, WDR7, CXADR, PKD2L1, ZBED5, MDK, PABPN1, TIMP2, ALPL, RNASE1, FCSK, RAI2, CRYBA2, PHF12, AP3S2, ITFG1, ICAM1, LARGE1, AKR1B1, EFHC1, PSORS1C1, HSD17B6, SNX19, RBMS3, NXPE2, SERGEF, MCM3, SRCIN1, ERICH5, BMP7, FBN1, LIMK1, PACSIN2, ZFP30, ADGRV1, PHLDB2, CEP120, ZMYM3, LRRN1, PTPN6, ID2, ARL9, PRICKLE1, SYN2, MTCL1, TMEM245, SMAD9, LYPD6, KCNT2, TMT1A, ANKRD28, ARSB, ENTPD3, RRP15, KIFAP3, PCDH18, HELLS, THYN1, SLC40A1, MRPS26, CACNA2D1, RBM17, ALLC, TRMT10B, TLE4, NSMCE4A, RAD51AP1, JADE2, KLF12, CPSF4, RGL1, HNRNPH2, FADS1, ETV1, KCNJ2, SEMA4C, SEC24B, ORC6, CPQ, TUBB2B, TCIM, ACYP2, PPOX, DLC1, IRS1, ENPP2, CBX7, CGA, ARMCX2, PLPP3, SOS2, ANK3, MSL3, RFXAP, CRIP1, SGSM1, MAP2K6, LAMB2, SIRT1, RAB3B, ABCA10, PPP1R3B, HSPD1, RTL6, ELOVL5, PSME4, COQ10A, NOL4L, KMO, ATM, IFT74, IGFBP3, AXIN2, FAM222A, RASSF6, DUSP19, PLCD4, SLC15A2, FIRRM, KCND3, RAB30, CCL23, ZNF585A, STXBP1, ZSCAN5A, CD99L2, TPM1, SATB2, DGKK, SMARCD1, CLMN, HAS3, NINJ1, PIM2, SAT2, DIP2C, MRPS28, DUT, FGFR1OP2, GNAI2, ZNF146, ADGRL3, NAT1, SERPINI1, SCD5, SLC9A3, EFCAB6, PEX12, SCG3, COL15A1, ADO, SPPL2A, TTC7B, HNRNPU, SMPDL3A, BIK, SLC30A5, CEP15, ARVCF, MMP7, GNAS, DNAJC27, TM9SF3, DACT2, LRRC75A, PARVA, KLHL2, EIF1AX, TMED8, LBH, LFNG, LMBR1, CCP110, RLIM, HS2ST1, NFYB, PCDHB16, NPNT, KCTD12, CDK4, TLL2, TIGD2, CDCA7, KLC4, NNT, CDK19, CDS2, PLCB2, CFHR4, PGGHG, TTC32, PMS1, SCAMP5, PTN, MSRB3, CHRNA10, HNRNPR, EGFL6, IL25, NR2C1, GAS1, ZKSCAN7, ZNF248, RAP1A, TES, NRP2, ADI1, MGP, SLC60A1, CCNA2, ZNF286A, CYBA, SMYD3, ACVR2B, SLC12A2, CADPS, PIK3R1, EID2, ZRANB3, LZTFL1, IRAK1BP1, RNF138, PPIB, DMAC1, VAV2, EPDR1, LDB2, ALDH5A1, HCK, SIRT4, MATCAP2, TENM1, CCDC127, E2F5, NTS, EPB41L4B, ASCL2, PLOD3, SMC5, PGAP1, NUDT6, ELK4, SRSF11, SNCB, DNAJC18, ACACB, SAA1, TSPAN7, GPATCH2, H2AZ2, SLC35B2, NREP, HEG1, TNC, KDM1A, FBLN1, ZBTB1, FCHSD2, TESK2, FBN2, TMEM163, CBFA2T2, MEST, VPS13A, RRM2B, NLGN4Y, TTLL7, RBM23, WDR4, CCDC80, NF1, CPAP, EPHA4, SESTD1, GPD2, FAM20C, CDC25B, STC2, CCNE1, ING1, GNA14, ESRRG, PLCG2, SOBP, AKR1C4, INHBB, COL1A1, PLEKHH2, DCN, ZNF506, GADL1, NTN4, PAPPA2, MOCOS, TEAD2, RAD50, ZNF703, CERS5, ENC1, MUTYH, PIP5K1B, NQO2, FGF14, SEMA3G, COL1A2, NECAB3, ADGRB2, ZNF827, ZNF445, PIP4K2B, LGR5, SPON2, ANK2, POLR3E, FAM120C, PDZRN4, APH1B, TPBG, KIAA1958, SLC12A8, COL3A1, SORBS2, OAS1, CAV1, UBN1, KLHL23, NR2C2, TMEM132C, REV3L, KIT, EMCN, MAD2L1, NUP35, NEXMIF, FAM222B, BICD1, CALHM3, NFIA, EMG1, PLEKHB1, WNT5B, SOCS2, SNRNP40, DCLK1, NUDT16, SLC7A11, RUNX1T1, POLI, RSRP1, ATRAID, ZNF608, AP3B2, ANKRD10, FANCF, LRRN3, CACNB2, AMIGO1, CHST9, FAR2, SCRN1, KIF5C, CYP27A1, NCAM1, GABRA5, CASP6, NAP1L1, LUM, MRPL16, UBD, HDAC6, TG, GFRA3, DHX57, IL17RD, PYGO1, NFIB, MPC2, SLC35F1, TMEM116, CORO2B, POLR2H, PMEPA1, PCBD2, EID3, VAV1, ALCAM, LRIG1, HSPA12A, PIK3AP1, COL12A1, RAB34, FAXC, PCGF2, HDAC9, CLSTN2, CXCL3, PDZD4, DYNC2H1, ST18, PLOD1, ZNF569, ZC3HAV1L, PMS2, FHL1, SLC67A2, H3-4, CIMAP3, LONRF2, PPAT, TNIK, ANO7, PPP3CB, BRMS1L, PTPRD, LAMC2, GOLGA3, GSTA4, IGSF21, HHEX, SUSD3, FAM234B, HSPB6, MARVELD1, STAT4, NTNG2, SLC4A7, PCDHB14, SCG5, HOXA10, TIAL1, SART3, LAMB1, LTBP1, HYPK, NRXN1, TSPYL4, SRGAP1, HOMER1, CBL, CABCOCO1, SRSF12, HES5, INA, ASB1, MYO5A, NIPSNAP3B, B4GALT3, C6orf15, ADAMTSL1, SLC5A6, CHGA, PABPC5, CTTNBP2, PROX1, DIRAS2, HNRNPA2B1, VANGL2, EFEMP1, RAB15, NUDT13, MICU1, TMEM176A, IRAG2, CDC42SE2, NBEA, DUSP10, MGST2, GPAM, SOX5, COL5A2, SENP6, H1-3, RIMBP2, NCALD, MPHOSPH9, SH3BP4, DCBLD2, ALKBH1, DDR2, HOXA3, GNG2, MYOF, KCNS3, SLC2A10, IKZF4, SERP2, PTPRE, TSEN54, RNF40, LAMC1, ACP2, SLAIN1, ZNF571, GARNL3, CDH13, SLC2A4RG, MAPRE3, SLC25A13, DGKE, WDHD1, PCDH19, CXCL8, GCNT2, LAMA5, MTR, NRBP2, SAMD4A, COPB2, FAM124A, RBFOX1, ANAPC1, TAF3, ARMC12, CBX6, ATP2B4, RAB9B, PLRG1, TFPI2, SNPH, SNAP25, ZNF626, LRRC4, PAICS, THOC1, TCP11L1, DISP1, WDR35, ARL10, ZKSCAN8, VILL, KCNB2, GLB1, SLC5A3, CALHM1, ANKS1B, GOLM1, BEX2, CYFIP2, STRA6, SLC4A11, TET1, PLAT, TMEFF1, TMEM98, IMMP2L, LAMB3, SYNGR3, COL13A1, SMU1, NFATC1, QSOX2, CTNNAL1, LGALS8, CEP78, A2M, BCL7A, ORC3, EPS8L3, LURAP1L, CHD1L, GNB5, MMP23B, CDYL2, KCNQ4, TRPM5, DDX5, ETNK1, MCF2L, ZMYND8, ZNF557, ALDH1A1, ACOT9, PRRT1, MPP2, MLLT10, TUB, DPM1, TAF4, TMOD2, ERBB4, NKAIN2, PDGFA, RPP30, MID1, RYR3, GCA, MSH5, CALM1, ELAPOR1, KBTBD6, STMN1, PAGR1, RIMS2, ATP2C1, HUWE1, FZD4, TENM4, ANKRD6, PSEN2, NRCAM, IRGQ, PHF21B, BEX1, SOX21, SYT1, JHY, TRPM8, GOLIM4, TSPYL5, TMEM44, PCDHB6, ATP8A1, CDR2, CPLANE2, ZSCAN9, PLEKHA3, RBM38, TMEM8B, PDK4, ASPSCR1, HS3ST3A1, GNG11, TASOR, PEG3, TARBP2, OTULINL, EIF4B, RNF157, TMEM176B, AKAP12, PPWD1, TPH1, SLF1, HAUS6, JAZF1, FSTL1, PARP9, BDH2, ARHGAP8, OXT, DDHD2, SLC25A12, NKD1, PRKD1, MOB1B, PPIL4, DNAH11, SIX4, ASCL1, ARSD, AK5, ETV5, CTSS, TMTC1, ATP11C, TMEM47, NRN1, RABEP1, ANOS1, TCF3, ITGA3, CUEDC2, TRIM56, EPHB2, MARCKS, MCUB, DGKI, RBBP4, DRC9, NR1H3, PAM, EHBP1, COL4A1, KRT19, MCOLN3, PROCR, TLCD4, KMT2A, PDE2A, KAT8, PRMT1, SLC12A4, ELAPOR2, STAT6, MTUS2, LAMA4, RNF43, PVR, ADAMTSL4, CLU, ZMYND12, CHD3, FXYD6, TWIST1, QPCT, PCNX1, RALGPS1, PEX3, PARP14, FBXO5, DAB2, CEP164, SDHA, FMNL3, BRCA1, POMC, THBS4, TBC1D24, GLA, ELAVL1, STOM, STOX1, PKIB, MKRN3, KRT17, EFNB3, PLSCR1, BEX4, KIAA0319, PTTG1, SNX12, MYH10, SLC2A8, MTBP, NR3C2, SEPSECS, TMTC4, EFEMP2, GPR180, JAG2, DUSP4, POU2F3, FIGN, TTLL1, PLCH1, KCNQ5, NCMAP, SLC39A8, PRIMPOL, IKBIP, CCL2, NRXN3, ABCC4, SGPL1, NEIL1, BCAS4, ROR2, BTK, ILF3, TAS2R42, ING5, SORCS1, MRPS9, FUBP1, UNC5CL, ADAM28, MME, ARGLU1, TMEM167B, RGCC, RIF1, CCDC181, CASP9, PYGB, VIM, CNIH1, KIFC1, PPIP5K2, GAP43, MGAT4A, PZP, LIG1, ZNF546, SS18L1, CDX1, EEIG2, RBM4B, TIGD7, DNAJB9, TYK2, SNRNP25, RUNDC3A, PJA1, SLC1A3, TNMD, RCOR3, ABCC10, UIMC1, TRAK2, LSM5, LRRC34, SF3A3, HOXB3, MSLN, FZD3, LYSMD2, ALMS1, CHL1, ADGRF3, MFN1, SEZ6L, CPE, DRC8, CDH2, ARID1B, GEMIN5, WDR89, MGST3, TM6SF1, UNG, LCMT2, TAS2R16, SHH, SLC16A11, TLCD5, KIF26B, ZNF182, PPP1R1A, PHF14, ZNF395, CEL, MAGEH1, RAB11FIP2, INPP4A, TCF12, RAB20, HYI, MAP6, GSTT2, PDCD11, TP53BP1, EPCAM, PCDHB10, FANCM, GSN, CADPS2, CSN2, MOGS, DSG2, FBXO2, GRK5, LSM8, HUNK, TBC1D31, RNF130, PABIR2, FAM76B, TAT, LCAT, ARMCX3, SMAP2, SLC12A7, STK32A, OSCP1, BDNF, CAMTA1, PRSS36, PNMA1, RFTN1, ZNF629, SLC33A1, NFAM1, KRR1, THSD4, TIMP3, CXCL14, HDGFL3, SLC35D3, PPT2, INSM1, ENPP1, NUP93, AP1G2, CDO1, ATP6V0A2, HCCS, CXCL2, FAM117A, IGF1, SSTR1, WDR12, IRAG1, GLT8D1, MAN1C1, SPOCK1, RFX3, ANAPC7, TCF4, ZDHHC14, RPA3, IFIT5, EVA1C, PRMT6, SCGN, ST6GAL2, BCL2, BEX3, PEX5L, CCDC3, XPNPEP3, PCDHB13, MAN1A1, PTK7, LSM11, ZCCHC24, FNDC3B, CYCS, LRRC8D, C1QTNF1, CFAP97, NCOA7, KCNMB4, ZNF493, TAS2R8, SLC39A10, NID2, PDE4DIP, TGFB2, FYN, ZBTB47, ABCC1, UGGT2, ZNF235, SEMA5A, XYLT2, SCN9A, DYNC2LI1, UCP2, CLCN4, PLD5, RCAN2, RSAD1, SLC22A5, LMCD1, DSC1, TFPI, ATP1A1, POLG2, MEGF10, FHIT, GKAP1, TIGD1, CDKN3, TRAF5, GATA6, TRIM22, MIGA1, RWDD2A, F2R, CACNB3, BUB1B, SMS, HACD3, SRSF7, STXBP4, PCDH8, ZNF224, ZBTB41, FBXO44, CCDC88A, TNFSF13B, KDELR3, SEMA6B, FBXL14, PTPRM, POP1, GDPD1, SLC16A4, CEP126, MARCKSL1, CIRBP, PSPC1, SH3TC1, ACSL3, LPCAT1, ANXA3, PENK, CCDC107, AFP, ZCCHC3, SEC61A2, ARPC5, B3GALT5, NUBP1, PCED1B, GNG13, INPP5B, BMX, NPDC1, ZFHX3, CELF1, MAP3K6, SAMD5, PCLAF, SPRY2, TRMT1L, XPO5, KBTBD8, PTHLH, LRP6, PRKAR2B, LGMN, SRSF2, USP47, MYRIP, ZBTB20, SINHCAF, ZNF354A, VPS13C, PFN2, TESK1, EPB41L2, GAMT, JPH1, PLAAT3, INSR, SCGB1D2, TMEM260, CETN3, ATXN7L1, ZNF721, SPOP, SLC7A5, FAN1, ZNF428, ZNF580, LCP1, TCEA2, FBXL22, TCEAL8, GPRC5B, ZFP64, PRELID3A, RET, CTSL, HEYL, GH1, IL17D, BBS2, NKX3-1, DUSP8, RUNX2, AFAP1, TRIM44, DDT, BCR, FGFRL1, HKDC1, COL9A2, METTL15, BMPR1B, OVOL2, ETV4, YPEL1, SH2D6, AP4B1, THBS2, GLCCI1, KCNG3, SNCA, ADAMTS18, P3H3, RAB35, MOBP, CYYR1, HVCN1, DICER1, BPTF, GPALPP1, ERO1B, SOX4, ELAVL4, SCCPDH, METTL3, PDE4D, TMEM61, SLC35G2, CACFD1, B4GALT6, TAS2R50, MECP2, LUC7L3, FAM117B, ITPK1, ITGA6, RBM11, SLC30A1, AGR2, PGM2L1, TAS2R20, ATP13A3, KLHL13, RASSF8, PJVK, CREBZF, TAS1R1, TCEAL2, PARK7, TWIST2, TNRC6B, SP4, MTX3, RBM15B, RTN4, NETO2, STIM2, RFX4, KIF3B, STEAP1, PAFAH1B2, POU2AF2, MT2A, ANO4, PRR15L, ACADSB, MBNL1, TMEM234, FAM171A1, FGFR1, RCBTB1, GHR, ATP2A3, DCPS, GREB1L, TYMS, FAM13A, CRMP1, FST, SLC26A7, TCTN2, ZNF45, NUCLEOLIN, LGR6, PITPNC1, ZCCHC14, CYP4B1, DBH, MMP11, XPNPEP1, SMAD6, PCDHB4, CFL2, ZNF540, GSTK1, DIMT1, TLN1, SCUBE3, THNSL1, HMCES, TMEM263, PBXIP1, MICAL1, GPM6B, CMTM2, ARL13B, COX17, GLI2, CFAP298, OSGEP, RUNX1, NTPCR, GABBR1, HSPH1, IFT46, PPP3R1, ENOSF1, KRABD4, CAMK2N1, TARDBP, SCPEP1, ANXA6, PRPSAP2, POMGNT1, ASAH1, ARMH4, PRR15, CERS2, KNL1, GFM1, BCAT1, ITPKB, CPXM2, PACC1, CDC14A, SV2B, RPP25, TSPAN8, COA5, ASS1, MORN4, GPRASP1, CDK5R2, LTC4S, ATL1, CABYR, DAB1, TERB1, DPP6, IGFBP7, ZNF84, SBSPON, C1R, AIFM2, FAM177A1, CENPL, TMEM107, PLCB1, ZNF43, ZNF568, APOD, APP, ST3GAL3, INTS10, RASSF4, CHGB, GNAT3, GPRASP2, SNRPD2, COL6A3, GSTM2, SLC9A7, S100PBP, ITPR3, BBS1, ARTN, DTNB, ECPAS, PRUNE2, WDR54, TSPYL2, SLC2A9, SNCAIP, RHBDD2, KIN, HES6, TTC14, ECRG4, TSPAN2, CHAF1A, PPP2R2D, KRT85, DOCK10, BFAR, LMAN1, CEP72, FER1L5, PEPD, AGRN, MANEAL, ANLN, MFF, NUFIP1, ZKSCAN1, IL17RB, ZC4H2, UBE2C, KL, BBS9, SEMA3D, FGF19, SYT13, SRSF3, BTC, ARMCX6, COMT, TRDMT1, PHKB, GLCE, PRMT5, TXNRD1, KAT6B, KLHDC9, PRKCE, MSH2, HELZ, UTP25, DNAJC12, CD36, FGF2, DUSP6, SATB1, NELL1
